Paper: PMC5469707
Gene lists read by software from the paper's tables and supplementary files (Rummagene). Names were converted to human gene symbols, whatever the organism studied; row order is not kept.

Column: v1.xml-Table_2-Protein
Genes (8): EXOC1, ZBTB16, SP110, SNRNP70, FEM1B, PIAS4, COPB2, ERC1
